Paper: PMC3465532 (part 7 of 7)
Gene lists read by software from the paper's tables and supplementary files (Rummagene). Names were converted to human gene symbols, whatever the organism studied; row order is not kept.

Column: NIHMS393293-supplement-3.xls-Her2_deletions-1p36_32
Genes (436): AADACL3 AADACL4 ACAP3 ACOT7 ACTL8 ACTRT2 ADGRB2 AGMAT AGRN AGTRAP AHDC1 AJAP1 AK2 AKR7A2 AKR7A3 AKR7L ALDH4A1 ALPL ANGPTL7 ARHGEF10L ARHGEF16 ARHGEF19 ARID1A ASAP3 ATAD3A ATAD3B ATAD3C ATP13A2 ATP5IF1 AUNIP AURKAIP1 B3GALT6 BSDC1 C1QA C1QB C1QC C1QTNF12 C1orf159 C1orf174 C1orf94 CA6 CALML6 CAMK2N1 CAMTA1 CAPZB CASP9 CASZ1 CATSPER4 CCDC27 CCDC28B CCNL2 CD164L2 CD52 CDA CDC42 CDK11A CDK11B CELA2A CELA2B CELA3A CELA3B CEP104 CEP85 CFAP107 CFAP74 CHD5 CIROZ CLCN6 CLCNKA CLCNKB CLIC4 CLSTN1 CNKSR1 CNR2 COL16A1 CORT CPLANE2 CPTP CROCC CRYBG2 CSMD2 CTNNBIP1 CTRC DCDC2B DDI2 DDOST DFFA DFFB DHDDS DHRS3 DISP3 DLGAP3 DNAJC11 DNAJC16 DNAJC8 DRAXIN DVL1 E2F2 ECE1 EFHD2 EIF3I EIF4G3 ELOA EMC1 ENO1 EPB41 EPHA2 EPHA8 EPHB2 ERRFI1 ESPN EXOSC10 EXTL1 EYA3 FAAP20 FABP3 FAM110D FAM131C FAM167B FAM43B FAM76A FBLIM1 FBXO2 FBXO42 FBXO44 FBXO6 FCN3 FGR FHAD1 FNDC5 FUCA1 GABRD GALE GJA4 GJB3 GJB4 GJB5 GMEB1 GNB1 GPATCH3 GPN2 GPR153 GPR157 GPR3 GRHL3 H6PD HCRTR1 HDAC1 HES2 HES3 HES4 HES5 HMGB4 HMGCL HMGN2 HNRNPCL1 HNRNPR HP1BP3 HPCA HSPB7 HSPG2 HTR1D HTR6 ICMT ID3 IFFO2 IFI6 IFNLR1 IGSF21 IL22RA1 INTS11 IQCC ISG15 KAZN KCNAB2 KDF1 KDM1A KHDRBS1 KIAA0319L KIAA2013 KIF17 KIF1B KLHDC7A KLHL17 KLHL21 KPNA6 LAPTM5 LCK LDLRAD2 LDLRAP1 LIN28A LRRC47 LUZP1 LYPLA2 LZIC MACO1 MAD2L2 MAN1C1 MAP3K6 MARCKSL1 MASP2 MATN1 MECR MED18 MEGF6 MFAP2 MFN2 MIB2 MICOS10 MIIP MMEL1 MMP23B MORN1 MRPL20 MRTO4 MTFR1L MTHFR MTOR MUL1 MXRA8 MYOM3 NADK NBL1 NBPF1 NBPF3 NCDN NCMAP NECAP2 NHSL3 NIPAL3 NKAIN1 NMNAT1 NOC2L NOL9 NPHP4 NPPA NPPB NR0B2 NUDC OPRD1 OR4F5 OTUD3 PADI1 PADI2 PADI3 PADI4 PADI6 PAFAH2 PANK4 PAQR7 PARK7 PAX7 PDIK1L PDPN PEF1 PER3 PERM1 PEX10 PEX14 PGD PHACTR4 PHC2 PHF13 PIGV PIK3CD PINK1 PITHD1 PLA2G2A PLA2G2C PLA2G2D PLA2G2E PLA2G2F PLA2G5 PLCH2 PLEKHG5 PLEKHM2 PLEKHN1 PLOD1 PNRC2 PPP1R8 PRAMEF1 PRAMEF10 PRAMEF11 PRAMEF12 PRAMEF13 PRAMEF17 PRAMEF2 PRAMEF22 PRAMEF4 PRAMEF6 PRDM16 PRDM2 PRKCZ PRXL2B PTAFR PTP4A2 PTPRU PUM1 PUSL1 RAB42 RAP1GAP RBBP4 RBP7 RCAN3 RCC1 RCC2 RER1 RERE RHCE RHD RNF186 RNF19B RNF207 RPA2 RPL11 RPL22 RPS6KA1 RSRP1 RUNX3 S100PBP SAMD11 SCNN1D SDC3 SDF4 SDHB SELENON SERINC2 SESN2 SFN SFPQ SH2D5 SH3BGRL3 SKI SLC25A33 SLC25A34 SLC2A5 SLC2A7 SLC30A2 SLC45A1 SLC66A1 SLC9A1 SMIM12 SMPDL3B SNRNP40 SPATA21 SPEN SPOCD1 SPSB1 SRARP SRM SRRM1 SRSF10 SRSF4 SSU72 STMN1 STPG1 STX12 SYF2 SYNC SYTL1 SZRD1 TAF12 TARDBP TAS1R1 TAS1R2 TAS1R3 TCEA3 TENT5B THAP3 THEMIS2 TINAGL1 TMCO4 TMEM200B TMEM201 TMEM222 TMEM234 TMEM240 TMEM278 TMEM39B TMEM50A TMEM51 TMEM52 TMEM54 TMEM82 TNFRSF14 TNFRSF18 TNFRSF1B TNFRSF25 TNFRSF4 TNFRSF8 TNFRSF9 TP73 TPRG1L TRIM62 TRIM63 TRNAU1AP TRNP1 TSLIG1 TSSK3 TTLL10 TXLNA UBE2J2 UBE4B UBIAD1 UBR4 UBXN10 UBXN11 UQCRHL USP48 UTS2 VAMP3 VPS13D VWA1 VWA5B1 WASF2 WDTC1 WNT4 WRAP73 XKR8 YARS1 YTHDF2 ZBTB17 ZBTB40 ZBTB48 ZBTB8A ZBTB8B ZCCHC17 ZDHHC18 ZMYM1 ZMYM4 ZMYM6 ZNF362 ZNF436 ZNF593 ZNF683 ZSCAN20

Column: NIHMS393293-supplement-3.xls-Her2_deletions-4q35_2
Genes (56): ACSL1 ADAM29 AGA ANKRD37 ASB5 CASP3 CCDC110 CDKN2AIP CENPU CEP44 CFAP96 CFAP97 CLDN22 CYP4V2 DCTD ENPP6 F11 FAM149A FAT1 FBXO8 FRG1 FRG2 GALNT7 GALNTL6 GLRA3 GPM6A HAND2 HELT HMGB2 HPGD ING2 IRF2 KLKB1 LRP2BP MTNR1A NEIL3 PDLIM3 PRIMPOL RWDD4 SAP30 SCRG1 SLC25A4 SNX25 SORBS2 SPATA4 SPCS3 STOX2 TLR3 TRAPPC11 TRIML1 TRIML2 UFSP2 VEGFC WDR17 WWC2 ZFP42

Column: NIHMS393293-supplement-3.xls-Her2_deletions-11p15_5
Genes (124): ANO9 AP2A2 ART1 ART5 ASCL2 B4GALNT4 BET1L BRSK2 C11orf21 CARS1 CD151 CD81 CDHR5 CDKN1C CEND1 CHID1 CHRNA10 CIMAP1A CRACR2B CTSD DEAF1 DRD4 DUSP8 EPS8L2 GATD1 HBB HBD HBG1 HRAS IFITM1 IFITM2 IFITM3 IFITM5 IGF2 INS INS-IGF2 IRF7 KCNQ1 KRTAP5-1 KRTAP5-2 KRTAP5-3 KRTAP5-4 KRTAP5-5 KRTAP5-6 LMNTD2 LRRC56 LSP1 MMP26 MOB2 MRGPRE MRGPRG MRPL23 MUC2 MUC5B MUC6 NAP1L4 NLRP6 NUP98 OR51A2 OR51A4 OR51A7 OR51B2 OR51B4 OR51B6 OR51D1 OR51E1 OR51E2 OR51F1 OR51F2 OR51G1 OR51G2 OR51L1 OR51S1 OR51T1 OR51V1 OR52A1 OR52A5 OR52B4 OR52E2 OR52I1 OR52I2 OR52J3 OR52K1 OR52K2 OR52M1 OR52R1 OSBPL5 PGAP2 PGGHG PHLDA2 PHRF1 PIDD1 PKP3 PNPLA2 POLR2L PSMD13 PTDSS2 RASSF7 RHOG RIC8A RNH1 RPLP2 RRM1 SCGB1C1 SCT SIGIRR SIRT3 SLC25A22 SLC67A1 STIM1 SYT8 TALDO1 TH TMEM80 TNNI2 TNNT3 TOLLIP TRIM21 TRIM68 TRPM5 TSPAN32 TSPAN4 TSSC4 ZNF195

Column: NIHMS393293-supplement-3.xls-Her2_deletions-8p23_1
Genes (30): BLK C8orf48 C8orf74 CTSB DEFB134 DEFB135 DEFB136 DLC1 ERI1 FAM167A FAM86B1 FAM86B2 FDFT1 GATA4 LONRF1 MFHAS1 MSRA MTMR9 NEIL2 PINX1 PPP1R3B PRSS55 RP1L1 SLC35G5 SOX7 TNKS TRMT9B USP17L2 XKR6 ZNF705D

Column: NIHMS393293-supplement-3.xls-Her2_deletions-15q21_1
Genes (106): AFG2B B2M BAHD1 BLOC1S6 BMF BUB1B C15orf62 CAPN3 CATSPER2 CCDC32 CCDC9B CCNDBP1 CDAN1 CHAC1 CHST14 CKMT1A CKMT1B COXFA4L3 CTDSPL2 DISP2 DLL4 DNAJC17 DUOX1 DUOX2 DUOXA1 DUOXA2 EHD4 EIF2AK4 EIF3J ELL3 EPB42 EXD1 FRMD5 FSIP1 GANC GATM GCHFR GOLM2 GPR176 HAUS2 HYPK INO80 ITPKA IVD JMJD7-PLA2G4B KNL1 KNSTRN LCMT2 LRRC57 LTK MAP1A MAPDA MAPKBP1 MFAP1 MGA NDUFAF1 NUSAP1 OIP5 PAK6 PATL2 PDIA3 PHGR1 PLA2G4D PLA2G4E PLA2G4F PLCB2 PPIP5K1 PPP1R14D RAD51 RHOV RMDN3 RPAP1 RPUSD2 RTF1 SEMA6D SERF2 SERINC4 SHF SLC28A2 SLC30A4 SNAP23 SORD SPG11 SPINT1 SPTBN5 SQOR SRP14 STRC TERB2 TGM5 TGM7 THBS1 TMEM62 TMEM87A TP53BP1 TRIM69 TTBK2 TUBGCP4 TYRO3 UBR1 VPS18 VPS39 WDR76 ZFYVE19 ZNF106 ZSCAN29

Column: NIHMS393293-supplement-3.xls-Her2_deletions-2q24_1
Genes (42): ACVR1 ACVR1C ACVR2A ARHGAP15 ARL5A ARL6IP6 CACNB4 CCDC148 CYTIP DAPL1 EPC2 ERMN FMNL2 GALNT13 GALNT5 GPD2 KCNJ3 KIF5C KYNU LRP1B LYPD6 LYPD6B MBD5 MMADHC NEB NMI NR4A2 NXPH2 ORC4 PKP4 PRPF40A QTMAN RBM43 RIF1 RND3 RPRM STAM2 TANC1 TNFAIP6 UPP2 WDSUB1 ZEB2

Column: NIHMS393293-supplement-3.xls-Her2_deletions-16q24_2
Genes (682): AARS1 ABAT ABCA3 ABCC1 ABCC11 ABCC12 ABCC6 ACD ACSF3 ACSM1 ACSM2A ACSM2B ACSM3 ACSM5 ADAD2 ADAMTS18 ADAT1 ADCY7 ADCY9 ADGRG1 ADGRG3 ADGRG5 AGRP AHSP AKTIP ALDOA ALG1 AMDHD2 AMFR ANKRD11 ANKS3 ANKS4B AP1G1 APOBR APRT AQP8 ARHGAP17 ARL2BP ARL6IP1 ARMC5 ASPHD1 ATF7IP2 ATMIN ATP2A1 ATP2C2 ATP6V0C ATP6V0D1 ATXN1L ATXN2L B3GNT9 BANP BBS2 BCAR1 BCKDK BCL7C BCO1 BEAN1 BFAR BICDL2 BMERB1 BRD7 BRICD5 C16orf46 C16orf54 C16orf78 C16orf82 C16orf86 C16orf89 C16orf90 CA5A CA7 CACNG3 CALB2 CAPNS2 CARHSP1 CARMIL2 CASKIN1 CBFA2T3 CBFB CBLN1 CCDC102A CCL17 CCL22 CCNF CCP110 CD19 CD2BP2 CDH1 CDH11 CDH13 CDH15 CDH16 CDH3 CDH5 CDH8 CDIP1 CDIPT CDK10 CDR2 CDT1 CDYL2 CEMP1 CENPN CENPT CEP20 CES1 CES2 CES3 CES4A CES5A CETP CFAP119 CFAP20 CFAP263 CFDP1 CHD9 CHMP1A CHP2 CHST4 CHST5 CHST6 CHTF8 CIAO2B CIAPIN1 CIBAR2 CIITA CKLF CLDN6 CLDN9 CLEC16A CLEC18A CLEC18B CLEC18C CLEC3A CLMB CLN3 CMC2 CMIP CMTM1 CMTM2 CMTM3 CMTM4 CMTR2 CNEP1R1 CNGB1 CNOT1 CNTNAP4 COG4 COG7 COG8 COQ7 COQ9 CORO1A CORO7 COTL1 COX4I1 COX6A2 CPNE2 CPNE7 CPPED1 CREBBP CRISPLD2 CRYM CSNK2A2 CTCF CTF1 CTRB1 CTRB2 CTRL CTU2 CX3CL1 CYB5B CYBA CYLD DBNDD1 DCTN5 DCTPP1 DCUN1D3 DDX19A DDX19B DDX28 DEF8 DEXI DHODH DHX38 DNAAF1 DNAAF8 DNAH3 DNAJA2 DNAJA3 DNASE1 DNASE1L2 DOC2A DOK4 DPEP1 DPEP2 DPEP3 DRC4 DRC7 DUS2 DYNC1LI2 DYNLRB2 E2F4 E4F1 EARS2 ECI1 EDC4 EEF2K EEF2KMT ELMO3 ELOB EMC8 EMP2 ENKD1 ERCC4 ERI2 ERN2 ESRP2 EXOC3L1 EXOSC6 FA2H FANCA FBRS FBXL19 FBXL8 FBXO31 FCSK FHOD1 FIMP1 FLYWCH1 FLYWCH2 FOXC2 FOXF1 FOXL1 FTO FUS GABARAPL2 GALNS GAN GCSH GDE1 GDPD3 GFER GFOD2 GGA2 GINS2 GINS3 GLG1 GLIS2 GLYR1 GNAO1 GOT2 GP2 GPR139 GPRC5B GPT2 GRIN2A GSE1 GSG1L GSPT1 GTF3C1 HAPSTR1 HAS3 HCFC1R1 HDIP1 HEATR3 HERPUD1 HIRIP3 HMOX2 HP HPR HS3ST2 HS3ST4 HS3ST6 HSBP1 HSD11B2 HSD17B2 HSD3B7 HSDL1 HSF4 HYDIN IFT38 IGSF6 IL17C IL21R IL27 IL32 IL34 IL4R INO80E IQCK IRF8 IRX3 IRX5 IRX6 ITFG1 ITGAD ITGAL ITGAM ITGAX ITPRIPL2 JPH3 KARS1 KAT8 KATNB1 KATNIP KCNG4 KCTD13 KCTD19 KCTD5 KDM8 KIAA0513 KIF22 KIFC3 KLHDC4 KLHL36 KNOP1 KRABD5 KREMEN2 LAT LCAT LCMT1 LDAF1 LDHD LITAF LONP2 LPCAT2 LRRC36 LYRM1 MAF MAP1LC3B MAPK3 MARF1 MARVELD3 MATCAP1 MAZ MBTPS1 MC1R MEAK7 MEFV MEIOB METTL22 METTL9 MGRN1 MLKL MLST8 MLYCD MMP15 MMP2 MMP25 MON1B MOSMO MPHOSPH6 MPV17L MRTFB MSRB1 MT1A MT1B MT1E MT1F MT1G MT1H MT1M MT1X MT2A MT3 MT4 MTHFSD MTSS2 MVD MVP MYH11 MYL11 MYLK3 N4BP1 NAA60 NAE1 NAGPA NDE1 NDRG4 NDUFAB1 NDUFB10 NECAB2 NETO2 NFAT5 NFATC2IP NFATC3 NHERF2 NIP7 NKD1 NLRC3 NLRC5 NMRAL1 NOB1 NOD2 NOL3 NOMO1 NOMO2 NOMO3 NOXO1 NPIPB3 NPW NQO1 NRN1L NSMCE1 NTAN1 NTHL1 NTN3 NUBP1 NUDT16L1 NUDT21 NUDT7 NUP93 NUPR1 NUTF2 OGFOD1 OR1F1 OR2C1 ORAI3 ORC6 OSGIN1 OTOA PABPN1L PAGR1 PALB2 PAM16 PAQR4 PARD6A PARN PDF PDILT PDP2 PDPK1 PDPR PDXDC1 PDZD9 PGP PHAF1 PHKB PHKG2 PHLPP2 PIEZO1 PKD1 PKD1L2 PKD1L3 PKMYT1 PLA2G10 PLA2G15 PLCG2 PLEKHG4 PLK1 PLLP PMFBP1 PMM2 POLR2C POLR3E PPL PPP4C PRDM7 PRKCB PRM1 PRM2 PRM3 PRMT7 PRR14 PRRT2 PRSS21 PRSS22 PRSS27 PRSS33 PRSS36 PRSS41 PRSS53 PRSS54 PRSS8 PSKH1 PSMB10 PSMD7 PSME3IP1 PYCARD PYDC1 QPRT RAB26 RABEP2 RANBP10 RBBP6 RBFOX1 RBL2 RFWD3 RIPOR1 RMI2 RNF151 RNF166 RNF40 RNPS1 ROGDI RPGRIP1L RPL13 RPL3L RPS15A RPS2 RRAD RRN3 RSL1D1 RSPRY1 RUSF1 SALL1 SBK1 SCNN1B SCNN1G SDR42E1 SEC14L5 SEPHS2 SETD1A SETD6 SEZ6L2 SF3B3 SGF29 SH2B1 SHCBP1 SHISA9 SIAH1 SLC12A3 SLC12A4 SLC38A7 SLC38A8 SLC5A11 SLC5A2 SLC6A2 SLC7A5 SLC7A6 SLC7A6OS SLC9A5 SLX4 SMG1 SMPD3 SNAI3 SNN SNTB2 SNX20 SNX29 SOCS1 SPATA2L SPATA33 SPG7 SPIRE2 SPMIP8 SPN SPNS1 SRCAP SRL SRRM2 ST3GAL2 STX1B STX4 SULT1A1 SULT1A2 SYCE1L SYNGR3 SYT17 TAF1C TANGO6 TAOK2 TAT TBC1D10B TBC1D24 TBL3 TBX6 TCF25 TEDC2 TEKT5 TENT4B TERB1 TERF2 TERF2IP TFAP4 TGFB1I1 THAP11 THOC6 THUMPD1 TIGD7 TK2 TLCD3B TMC5 TMC7 TMED6 TMEM114 TMEM170A TMEM186 TMEM208 TMEM219 TMEM231 TNFRSF12A TNFRSF17 TNP2 TNRC6A TOX3 TPPP3 TRADD TRAF7 TRAP1 TRAPPC2L TRIM72 TSC2 TSNAXIP1 TUBB3 TUFM TVP23A TXNDC11 TXNL4B UBALD1 UBFD1 UBN1 UMOD UQCRC2 USB1 USP10 USP31 USP7 UTP4 VAC14 VASN VAT1L VKORC1 VPS35 VPS35L VPS4A VPS9D1 VWA3A WDR59 WFDC1 WWOX WWP2 XPO6 XYLT1 YPEL3 ZC3H18 ZC3H7A ZCCHC14 ZDHHC1 ZDHHC7 ZFHX3 ZFP1 ZFP90 ZFPM1 ZG16 ZG16B ZKSCAN2 ZNF174 ZNF19 ZNF200 ZNF205 ZNF213 ZNF23 ZNF263 ZNF267 ZNF276 ZNF319 ZNF423 ZNF469 ZNF48 ZNF500 ZNF597 ZNF598 ZNF629 ZNF646 ZNF668 ZNF688 ZNF689 ZNF747 ZNF75A ZNF764 ZNF768 ZNF771 ZNF778 ZNF785 ZNF821 ZNF843 ZNRF1 ZP2 ZSCAN10 ZSCAN32

Column: NIHMS393293-supplement-3.xls-Her2_deletions-6q15
Genes (109): ADGRB3 AKIRIN2 ANKRD6 ASCC3 B3GAT2 BACH2 BCKDHB C6orf163 CASP8AP2 CCNC CD109 CDC50A CEP162 CFAP206 CGA CGAS CNR1 COL12A1 COL19A1 COL9A1 COQ3 COX7A2 CYB5R4 DDX43 DOP1A DPPA5 EEF1A1 ELOVL4 EPHA7 EYS FAM135A FAXC FBXL4 FHL5 FILIP1 FUT9 GABRR1 GABRR2 GJA10 GJB7 GPR63 GRIK2 HACE1 HMGN3 HTR1B HTR1E IBTK IMPG1 IRAK1BP1 KCNQ5 KHDC1 KHDC1L KHDC3L KLHL32 LCA5 LMBRD1 LYRM2 MANEA MAP3K7 MCHR2 MDN1 ME1 MMS22L MRAP2 MTO1 MYO6 NDUFAF4 NT5E OGFRL1 OOEP ORC3 PGM3 PHF3 PHIP PM20D2 PNISR PNRC1 POU3F2 PRDM13 PRSS35 PTP4A1 RARS2 RIMS1 RIPPLY2 RNGTT RRAGD RWDD2A SDHAF4 SENP6 SH3BGRL2 SIM1 SLC17A5 SLC35A1 SMAP1 SMIM8 SNAP91 SNX14 SPACA1 SRSF12 SYNCRIP TBX18 TENT5A TPBG TTK UBE2J1 UBE3D UFL1 USP45 ZNF292

Column: NIHMS393293-supplement-3.xls-Her2_deletions-10q23_31
Genes (78): ACSM6 ACTA2 ADIRF ALDH18A1 ANKRD1 ANKRD22 ATAD1 BMPR1A BTAF1 CC2D2B CCNJ CEP55 CH25H CPEB3 CYP26A1 CYP26C1 CYP2C18 CYP2C19 CYP2C8 CYP2C9 ENTPD1 EXOC6 FAM25A FAS FFAR4 FGFBP3 FRA10AC1 GLUD1 HECTD2 HELLS HHEX HTR7 IDE IFIT1 IFIT1B IFIT2 IFIT3 IFIT5 KIF11 KIF20B KLLN LDB3 LGI1 LIPA LIPF LIPJ LIPK LIPM LIPN MINPP1 MMRN2 MYOF NOC3L NUTM2A NUTM2D OPN4 PANK1 PAPSS2 PCGF5 PDE6C PDLIM1 PLCE1 PPP1R3C PTEN RBP4 RNLS RPP30 SHLD2 SLC16A12 SLC35G1 SNCG SORBS1 STAMBPL1 TBC1D12 TCTN3 TNKS2 WAPL ZNF518A

Column: NIHMS393293-supplement-3.xls-Her2_deletions-14q23_3
Genes (173): ABCD4 ACOT1 ACOT2 ACOT4 ACOT6 ACTN1 ACYP1 ADAM20 ADAM21 ADCK1 AHSA1 AKAP5 ALDH6A1 ALKBH1 ANGEL1 AREL1 ARG2 ATP6V1D BATF BBOF1 CALM1 CCDC177 CCDC196 CDC50B CEP128 CHURC1 CIPC COQ6 COX16 DCAF4 DCAF5 DIO2 DLST DNAL1 DPF3 EFCAB11 EIF2B2 EIF2S1 EML5 ENTPD5 ERG28 ERH ESR2 ESRRB EXD2 FAM161B FCF1 FLRT2 FLVCR2 FNTB FOS FOXN3 FUT8 GALC GALNT16 GARIN2 GPATCH2L GPHB5 GPHN GPR65 GPX2 GSTZ1 GTF2A1 HEATR4 HIF1A HSPA2 IFT43 IRF2BPL ISCA2 ISM2 JDP2 KCNH5 KCNK10 KCNK13 LIN52 LRRC74A LTBP2 MAP3K9 MAX MED6 MIDEAS MLH3 MNAT1 MTHFD1 NEK9 NGB NOXRED1 NPC2 NRDE2 NRXN3 NUMB PALS1 PAPLN PCNX1 PGF PIGH PLEK2 PLEKHD1 PLEKHG3 PLEKHH1 PNMA1 POMT2 PPP1R36 PPP2R5E PRKCH PROX2 PSEN1 PSMC1 PTGR2 PTPN21 RAB15 RAD51B RBM25 RDH11 RDH12 RGS6 RHOJ RIOX1 RPS6KA5 RPS6KL1 SAMD15 SEL1L SGPP1 SIPA1L1 SIX1 SIX4 SIX6 SLC10A1 SLC38A6 SLC39A9 SLC8A3 SLIRP SMOC1 SNAPC1 SNW1 SPATA7 SPTB SPTLC2 SRSF5 STON2 SUSD6 SYNDIG1L SYNE2 SYNJ2BP SYT16 TDP1 TGFB3 TMED10 TMED8 TMEM229B TMEM63C TRMT5 TSHR TTC7B TTC8 TTC9 TTLL5 VASH1 VIPAS39 VRTN VSX2 VTI1B WDR89 YLPM1 ZBTB1 ZBTB25 ZC2HC1C ZC3H14 ZDHHC22 ZFP36L1 ZFYVE1 ZFYVE26 ZNF410

Column: NIHMS393293-supplement-3.xls-Her2_deletions-3p14_2
Genes (237): ABHD14A ABHD14B ABHD6 ACOX2 ACTR8 ACY1 ADAMTS9 ALAS1 ALS2CL AMIGO3 AMT APEH APPL1 ARF4 ARHGEF3 ARIH2 ARL6IP5 ASB14 ATRIP ATXN7 BAP1 BSN C3orf18 C3orf49 C3orf62 CACNA1D CACNA2D2 CACNA2D3 CADPS CAMKV CAMP CCDC12 CCDC51 CCDC66 CCDC71 CCR1 CCR2 CCR3 CCR5 CCR9 CCRL2 CDC25A CDHR4 CELSR3 CEP15 CFAP20DC CHDH CISH CNTN3 COL7A1 CRIPTO CSPG5 CXCR6 CYB561D2 DAG1 DALRD3 DCAF1 DCP1A DENND6A DHX30 DNAH1 DNAH12 DNASE1L3 DOCK3 DUSP7 EIF4E3 ELP6 EOGT ERC2 FAM107A FAM3D FBXW12 FEZF2 FHIT FLNB FOXP1 FRG2C FRMD4B FYCO1 GLT8D1 GLYCTK GMPPB GNAI2 GNAT1 GNL3 GPR27 GPR62 GPX1 GRM2 GXYLT2 HEMK1 HESX1 HYAL1 HYAL2 HYAL3 IFRD2 IHO1 IL17RB IL17RD IMPDH2 INKA1 IP6K1 IP6K2 IQCF1 IQCF2 IQCF3 IQCF5 IQCF6 ITIH1 ITIH3 ITIH4 KBTBD8 KCTD6 KIF9 KLHDC8B KLHL18 LAMB2 LMOD3 LRIG1 LRRC2 LRTM1 LSMEM2 LTF LZTFL1 MAGI1 MANF MAP4 MAPKAPK3 MITF MON1A MST1 MST1R MUSTN1 MYL3 NBEAL2 NCKIPSD NDUFAF3 NEK4 NICN1 NISCH NME6 NPRL2 NT5DC2 P4HTM PARP3 PBRM1 PCBP4 PDE12 PDHB PDZRN3 PFKFB4 PHF7 PLXNB1 POC1A PPM1M PPP4R2 PRICKLE2 PRKAR2A PRKCD PROK2 PRSS50 PSMD6 PTH1R PTPN23 PTPRG PXK QRICH1 RAD54L2 RASSF1 RBM15B RBM5 RBM6 RFT1 RHOA RNF123 ROBO1 ROBO2 RPL29 RPP14 RRP9 RTP3 RYBP SCAP SELENOK SEMA3B SEMA3F SEMA3G SETD2 SFMBT1 SHISA5 SHQ1 SLC25A20 SLC25A26 SLC26A6 SLC38A3 SLC6A20 SLMAP SMARCC1 SNTN SPATA12 SPCS1 SPINK8 STAB1 STIMATE SUCLG2 SYNPR TAFA1 TAFA4 TASOR TCTA TEX264 THOC7 TKT TLR9 TMA7 TMEM115 TMEM89 TMF1 TMIE TNNC1 TRAIP TREX1 TUSC2 TWF2 UBA3 UBA7 UCN2 UQCRC1 USP19 USP4 WDR6 WDR82 WNT5A XCR1 ZMYND10 ZNF589 ZNF717

Column: NIHMS393293-supplement-3.xls-Her2_deletions-21q21_1
Genes (29): ADAMTS1 ADAMTS5 APP ATP5PF BAGE BTG3 C21orf91 CCT8 CHODL CXADR CYYR1 GABPA HEMK2 HSPA13 JAM2 LIPI LTN1 MAP3K7CL MRPL39 NCAM2 NRIP1 POTED RBM11 RWDD2B SAMSN1 TMPRSS15 TPTE USP16 USP25

Column: NIHMS393293-supplement-3.xls-Her2_deletions-2q37_1
Genes (233): AAMP ABCA12 ABCB6 ACADL ACKR3 ACSL3 AGAP1 AGFG1 AGXT ALPG ALPI ALPP ANKMY1 ANKZF1 ANO7 AP1S3 AQP12A AQP12B ARL4C ARMC9 ARPC2 ASB1 ASB18 ASIC4 ATG16L1 ATG4B ATG9A ATIC B3GNT7 BARD1 BCS1L BOK C2orf72 C2orf80 CAB39 CAPN10 CATIP CCL20 CDK5R2 CFAP65 CHPF CHRND CHRNG CNOT9 CNPPD1 COL4A3 COL4A4 COL6A3 COPS7B COPS8 COPS9 CPS1 CRYBA2 CRYGA CRYGB CRYGC CTDSP1 CUL3 CXCR1 CXCR2 CYP27A1 D2HGDH DAW1 DES DGKD DIS3L2 DNAJB2 DNER DNPEP DOCK10 DRC11 DTYMK DUSP28 ECEL1 EFHD1 EIF4E2 EPHA4 ERBB4 ESPNL FAM124B FARP2 FARSB FBXO36 FEV FN1 GAL3ST2 GBX2 GIGYF2 GLB1L GMPPA GPBAR1 GPC1 GPR35 GPR55 HDAC4 HDLBP HES6 HJURP HTR2B IDH1 IFT54 IGFBP2 IGFBP5 IHH IKZF2 ILKAP ING5 INHA INPP5D IRS1 ITM2C KANSL1L KCNE4 KCNJ13 KIF1A KLHL30 LANCL1 LRRFIP1 MAB21L4 MAP2 MFF MLPH MOGAT1 MREG MRPL44 MTERF4 MYL1 NDUFA10 NEU2 NEU4 NGEF NHEJ1 NMUR1 NPPC NUCLEOLIN NYAP2 OBSL1 OR6B2 OR6B3 OTOS PASK PAX3 PDCD1 PDE6D PECR PER2 PID1 PIKFYVE PLCD4 PNKD PPP1R7 PRKAG3 PRLH PRR21 PSMD1 PTH2R PTMA PTPRN RAB17 RAMP1 RBM44 RESP18 RETREG2 RHBDD1 RNF25 RNPEPL1 RPE RPL37A RTP5 RUFY4 SAG SCG2 SCLY SERPINE2 SGPP2 SH3BP4 SLC11A1 SLC16A14 SLC19A3 SLC23A3 SLC4A3 SMARCAL1 SNED1 SNORC SP100 SP110 SP140 SP140L SPAG16 SPATA3 SPEG SPHKAP SPP2 STK11IP STK16 STK25 STK36 TEX44 THAP4 TIGD1 TM4SF20 TMBIM1 TMEM169 TMEM198 TNP1 TNS1 TRIP12 TRPM8 TTLL4 TUBA4A TUBA4B TWIST2 UBE2F UGT1A1 UGT1A10 UGT1A3 UGT1A4 UGT1A5 UGT1A6 UGT1A7 UGT1A8 UGT1A9 UNC80 USP37 USP40 VIL1 VWC2L WDFY1 WNT10A WNT6 XRCC5 ZFAND2B ZNF142

Column: NIHMS393293-supplement-3.xls-Her2_deletions-17q21_32
Genes (224): AARSD1 ACBD4 ACLY ADAM11 AOC2 AOC3 ARHGAP27 ARL17B ARL4D ASB16 ATP6V0A1 ATXN7L3 BECN1 BRCA1 C1QL1 CALCOCO2 CASC3 CAVIN1 CBX1 CCDC43 CCR10 CCR7 CD300LG CDC27 CDC6 CDK5RAP3 CFAP97D1 CNP CNTD1 CNTNAP1 COA3 COASY COPZ2 CRHR1 DBF4B DCAKD DHX58 DHX8 DNAAF19 DNAJC7 DUSP3 EFCAB13 EFTUD2 EIF1 ETV4 EZH1 FAM171A2 FKBP10 FMNL1 FZD2 G6PC1 G6PC3 GAST GFAP GHDC GJC1 GJD3 GOSR2 GPATCH8 GRN HAP1 HCRT HDAC5 HEXIM1 HEXIM2 HIGD1B HOXB1 HOXB13 HOXB2 HOXB3 HOXB4 HOXB5 HOXB6 HOXB7 HOXB8 HOXB9 HROB HSD17B1 HSPB9 IFI35 IGFBP4 ITGA2B ITGB3 JUP KANSL1 KAT2A KCNH4 KIF18B KLHL10 KLHL11 KPNB1 KRT10 KRT12 KRT13 KRT14 KRT15 KRT16 KRT17 KRT19 KRT20 KRT222 KRT23 KRT24 KRT25 KRT26 KRT27 KRT28 KRT31 KRT32 KRT33A KRT33B KRT34 KRT35 KRT36 KRT37 KRT38 KRT39 KRT40 KRT9 KRTAP1-1 KRTAP1-3 KRTAP1-5 KRTAP17-1 KRTAP2-1 KRTAP2-2 KRTAP2-4 KRTAP3-1 KRTAP3-2 KRTAP3-3 KRTAP4-1 KRTAP4-11 KRTAP4-12 KRTAP4-2 KRTAP4-3 KRTAP4-4 KRTAP4-5 KRTAP4-7 KRTAP4-8 KRTAP4-9 KRTAP9-2 KRTAP9-4 KRTAP9-8 KRTAP9-9 LRRC37A LRRC37A2 LRRC46 LSM12 MAP3K14 MAPT MEIOC MEOX1 MLX MPP2 MPP3 MRPL10 MSL1 MYL4 NAGLU NAGS NBR1 NFE2L1 NKIRAS2 NMT1 NPEPPS NR1D1 NSF NT5C3B ODAD4 OSBPL7 P3H4 PLCD3 PLEKHH3 PLEKHM1 PNPO PPY PRAC1 PRAC2 PRR15L PSMC3IP PSME3 PYY RAB5C RAMP2 RAPGEFL1 RARA RETREG3 RND2 RPL27 RPRML RUNDC1 RUNDC3A SCRN2 SKAP1 SLC25A39 SLC4A1 SMARCE1 SNX11 SOST SP2 SP6 SPATA32 SPPL2C STAT3 STAT5A STAT5B STH TBKBP1 TBX21 THRA TMEM101 TMEM106A TMUB2 TNS4 TOP2A TTLL6 TUBG1 TUBG2 UBTF VAT1 VPS25 WIPF2 WNK4 WNT3 WNT9B

Column: NIHMS393293-supplement-3.xls-Her2_deletions-3p12_2
Genes (251): ABHD14A ABHD14B ABHD6 ACOX2 ACTR8 ACY1 ADAMTS9 ALAS1 ALS2CL AMIGO3 AMT APEH APPL1 ARF4 ARHGEF3 ARIH2 ARL13B ARL6IP5 ASB14 ATRIP ATXN7 BAP1 BSN C3orf18 C3orf38 C3orf49 C3orf62 CACNA1D CACNA2D2 CACNA2D3 CADM2 CADPS CAMKV CAMP CCDC12 CCDC51 CCDC66 CCDC71 CCR1 CCR2 CCR3 CCR5 CCR9 CCRL2 CDC25A CDHR4 CELSR3 CEP15 CFAP20DC CGGBP1 CHDH CHMP2B CISH CNTN3 COL7A1 CRIPTO CSPG5 CXCR6 CYB561D2 DAG1 DALRD3 DCAF1 DCP1A DENND6A DHFR2 DHX30 DNAH1 DNAH12 DNASE1L3 DOCK3 DUSP7 EIF4E3 ELP6 EOGT EPHA3 ERC2 FAM107A FAM3D FBXW12 FEZF2 FHIT FLNB FOXP1 FRG2C FRMD4B FYCO1 GBE1 GLT8D1 GLYCTK GMPPB GNAI2 GNAT1 GNL3 GPR27 GPR62 GPX1 GRM2 GXYLT2 HEMK1 HESX1 HTR1F HYAL1 HYAL2 HYAL3 IFRD2 IHO1 IL17RB IL17RD IMPDH2 INKA1 IP6K1 IP6K2 IQCF1 IQCF2 IQCF3 IQCF5 IQCF6 ITIH1 ITIH3 ITIH4 KBTBD8 KCTD6 KIF9 KLHDC8B KLHL18 LAMB2 LMOD3 LRIG1 LRRC2 LRTM1 LSMEM2 LTF LZTFL1 MAGI1 MANF MAP4 MAPKAPK3 MITF MON1A MST1 MST1R MUSTN1 MYL3 NBEAL2 NCKIPSD NDUFAF3 NEK4 NICN1 NISCH NME6 NPRL2 NT5DC2 P4HTM PARP3 PBRM1 PCBP4 PDE12 PDHB PDZRN3 PFKFB4 PHF7 PLXNB1 POC1A POU1F1 PPM1M PPP4R2 PRICKLE2 PRKAR2A PRKCD PROK2 PROS1 PRSS50 PSMD6 PTH1R PTPN23 PTPRG PXK QRICH1 RAD54L2 RASSF1 RBM15B RBM5 RBM6 RFT1 RHOA RNF123 ROBO1 ROBO2 RPL29 RPP14 RRP9 RTP3 RYBP SCAP SELENOK SEMA3B SEMA3F SEMA3G SETD2 SFMBT1 SHISA5 SHQ1 SLC25A20 SLC25A26 SLC26A6 SLC38A3 SLC6A20 SLMAP SMARCC1 SNTN SPATA12 SPCS1 SPINK8 STAB1 STIMATE STX19 SUCLG2 SYNPR TAFA1 TAFA4 TASOR TCTA TEX264 THOC7 TKT TLR9 TMA7 TMEM115 TMEM89 TMF1 TMIE TNNC1 TRAIP TREX1 TUSC2 TWF2 UBA3 UBA7 UCN2 UQCRC1 USP19 USP4 VGLL3 WDR6 WDR82 WNT5A XCR1 ZMYND10 ZNF589 ZNF654 ZNF717

Column: NIHMS393293-supplement-3.xls-Her2_deletions-7p22_3
Genes (125): ABCB5 ACTB ADAP1 AGMO AGR2 AGR3 AHR AIMP2 AMZ1 ANKMY2 AP5Z1 ARL4A BRAT1 BZW2 C1GALT1 CARD11 CBX3 CCDC126 CCZ1B CDCA7L CHLSN CHST12 COL28A1 COX19 COXFA4 CRPPA CYCS CYP2W1 CYTH3 DAGLB DGKB DNAAF5 DNAH11 EIF2AK1 EIF3B ELFN1 ETV1 FAM20C FAM221A FBXL18 FERD3L FOXK1 FSCN1 GET4 GLCCI1 GNA12 GPER1 GPNMB GPR146 GRID2IP GSDME HDAC9 HNRNPA2B1 HYCC1 ICA1 IGF2BP3 IL6 INTS1 INTS15 IQCE ITGB8 KDELR2 KLHL7 LFNG MACC1 MAD1L1 MAFK MALSU1 MEOX2 MICALL2 MIOS MMD2 MRM2 NFE2L3 NPVF NPY NUDT1 NUP42 NXPH1 OCM OSBPL3 PAPOLB PDGFA PHF14 PMS2 POLR1F PRKAR1B PRPS1L1 PSMG3 RAC1 RADIL RAPGEF5 RBAK RNF216 RPA3 SCIN SDK1 SLC29A4 SNX10 SNX13 SNX8 SOSTDC1 SP4 SP8 SPMIP4 STK31 SUN1 THSD7A TMEM106B TMEM184A TMEM196 TNRC18 TOMM7 TRA2A TSPAN13 TTYH3 TWIST1 UNCX USP42 VWDE WIPI2 ZDHHC4 ZFAND2A ZNF12 ZNF853

Column: NIHMS393293-supplement-3.xls-Her2_deletions-10p11_21
Genes (45): ABI1 ACBD5 ANKRD26 ANKRD30A APBB1IP ARHGAP12 BAMBI CCDC7 CCNY CREM CUL2 ENKUR EPC1 FZD8 GAD2 GJD4 GPR158 ITGB1 JCAD KIF5B KXD1 LYZL1 LYZL2 MAP3K8 MASTL MKX MPP7 MTPAP MYO3A NRP1 ODAD2 PARD3 PDSS1 PTCHD3 RAB18 SVIL THNSL1 WAC YME1L1 ZEB1 ZNF248 ZNF25 ZNF33A ZNF37A ZNF438
